Paper: PMC11996933
Source: Rummagene, which extracts columns of genes from supplementary tables. Genes are given as human symbols even where the study used another organism, and not in the table's order.

Column: 13402_2024_1026_MOESM2_ESM.docx-0-geneSymbol
Genes (19): ACTG1 AGR2 ANXA2 B2M CFL1 CLDN2 EEF1A1 FTH1 KRT8 LCN2 LYZ PPIA PTMA S100A6 SERPINA1 TFF1 TFF2 TMSB4X TPT1
